Paper: PMC13743007
Source: Rummagene, which extracts columns of genes from supplementary tables. Genes are given as human symbols even where the study used another organism, and not in the table's order.

Column: NIHMS2215350-supplement-Table_S1-S2.docx-1-Supplementary_Table_2_Targeted_genes_for_RNAseq_assay
Genes (24): ABL1 BAALC BLNK CBL CDK3 CHIC2 DACH2 DUSP22 EZH2 FUT8 IDH2 ITPKB KMT2A MAL MPL NFKB2 NUP98 PDGFRA PRDM16 RANBP1 SETBP1 SPOCK1 TCF3 U2AF1

Column: NIHMS2215350-supplement-Table_S1-S2.docx-1-Supplementary_Table_2_Targeted_genes_for_RNAseq_assay_1
Genes (23): ABL2 BATF3 BMF CCDC50 CDK4 CHN2 DCK E2F2 FAM216A GATA1 JAK1 JCHAIN KRAS MAML3 MUC1 NME1 PDGFRB PRKAR2B RARA SETD2 SPRED1 TFG UBAC2

Column: NIHMS2215350-supplement-Table_S1-S2.docx-1-Supplementary_Table_2_Targeted_genes_for_RNAseq_assay_2
Genes (24): AICDA BAX BMP7 CCND1 CDK6 CIITA DEK EBF1 FBXW7 GATA2 IKZF1 JAK2 LIMD1 MCL1 MUC4 NOTCH1 P2RY8 PHF6 PTK2B RBM15 SF3B1 SRSF2 TIMP1 WT1

Column: NIHMS2215350-supplement-Table_S1-S2.docx-1-Supplementary_Table_2_Targeted_genes_for_RNAseq_assay_3
Genes (24): AKT3 BCL11B BMPR1B CCND2 CDKN2A CREB3L2 DENND3 EGFL7 FGFR1 GLIS2 IKZF2 JAK3 LMO1 MECOM MYBL1 NOTCH2 PAG1 PICALM PTPN11 RHOA SH2B3 STAT3 TLX1 XPO1

Column: NIHMS2215350-supplement-Table_S1-S2.docx-1-Supplementary_Table_2_Targeted_genes_for_RNAseq_assay_4
Genes (23): ALK BCL2A1 BRAF CCND3 CDKN2B CREBBP EIF4A1 FGFR2 GNAS IKZF3 KAT6A LMO2 MRTFA MYC NPM1 PAICS PIM1 PTPN1 ROS1 SH3BP5 STAT5B TLX3 ZCCHC7

Column: NIHMS2215350-supplement-Table_S1-S2.docx-1-Supplementary_Table_2_Targeted_genes_for_RNAseq_assay_5
Genes (23): ADGRF1 AMELY BCL2 BTK CD274 CEBPA CRLF2 DMD ENTPD1 FGFR3 IL16 IRAG2 KDM6A MLF1 MYD88 NRAS PALLD PIM2 PYCR1 RUNX1T1 SLC29A1 STAT6 TNFRSF13B

Column: NIHMS2215350-supplement-Table_S1-S2.docx-1-Supplementary_Table_2_Targeted_genes_for_RNAseq_assay_6
Genes (23): ARHGAP6 BCL3 CA6 CD44 CEBPD CSF1R DNM2 EPOR FLT1 HOXA10 IL2RA KDR LY9 MLLT10 MYH11 NRXN3 PAX5 PLCG1 RAB29 RUNX1 SOCS2 STIL TNFSF4

Column: NIHMS2215350-supplement-Table_S1-S2.docx-1-Supplementary_Table_2_Targeted_genes_for_RNAseq_assay_7
Genes (23): AFDN ASB13 BCL6 CALR CD79B CEBPE CSF3R DNMT3A ERG FLT3 HOXA9 IL7R LYL1 NEK6 NT5C2 PBX1 PCLAF PLCG2 RAB31 S1PR2 SOX11 STRBP TP53INP1

Column: NIHMS2215350-supplement-Table_S1-S2.docx-1-Supplementary_Table_2_Targeted_genes_for_RNAseq_assay_8
Genes (22): ASXL1 BCR CARD11 CEBPG CTLA4 DNMT3B ETV6 FLT4 ID4 IRF4 KIT LZTS1 MME NF1 NTRK3 PDCD1LG2 PML RAG1 SEMA6A SPARC SYNE1 TP63

Column: NIHMS2215350-supplement-Table_S1-S2.docx-1-Supplementary_Table_2_Targeted_genes_for_RNAseq_assay_9
Genes (23): ATP13A4 BIRC3 CBFB CDC25A CHD1 CYB5R2 DNTT EXOC2 FOXP1 IDH1 IRF8 KLF2 MALT1 MN1 NFKB1 NUP214 PDCD1 PPAT RAG2 SERPINA9 SPATS2L TAL1 TYK2
